Paper: PMC13635918
Source: Rummagene, which extracts columns of genes from supplementary tables. Genes are given as human symbols even where the study used another organism, and not in the table's order.

Column: v1.xml-Table_1-ID
Genes (11): C7 C2 C6 SUPT20H C12orf57 C3 C5 C4A BBS9 C9 PLAC8
